Paper: PMC7592903
Gene lists read by software from the paper's tables and supplementary files (Rummagene). Names were converted to human gene symbols, whatever the organism studied; row order is not kept.

Column: fonc-10-556497.nxml--Gene_name
Caption: more, which was consistent with previous studies such as clear cell renal cell carcinoma (**2**)  The top ten hypomethylated m6A-modified peaks in ameloblastoma tissues compared to normal oral tissuesTNNC2MYH6CRNNTNNT3SRLPYGMTRDNPAX1MYH8LRRN4CL
Genes (10): CRNN, TRDN, TNNC2, MYH6, PYGM, SRL, PAX1, LRRN4CL, MYH8, TNNT3
